Source: Rummagene, which extracts columns of genes from supplementary tables. Genes are given as human symbols even where the study used another organism, and not in the table's order.

Genes (1942): A2M, AACS, AARS2, ABCA13, ABCA2, ABCA4, ABCB5, ABCB7, ABCB8, ABCC11, ABCC4, ABCC9, ABCD4, ABCF1, ABCG1, ABCG2, ABCG8, ABHD12, ABHD12B, ABI3BP, ABL1, ABL2, ABLIM2, ABTB1, ABTB2, ABTB3, ACAA2, ACAD11, ACADM, ACAP3, ACAT1, ACIN1, ACO1, ACP2, ACP4, ACRBP, ACSF3, ACSL5, ACSS1, ACSS3, ACTL6A, ACTN2, ACTN3, ACTR10, ACTR1A, ACTR1B, ACTR6, ACTR8, ADAM12, ADAM17, ADAM19, ADAM23, ADAM28, ADAM32, ADAM33, ADAM7, ADAM8, ADAMDEC1, ADAMTS13, ADAMTS14, ADAMTS16, ADAMTS18, ADAMTS19, ADAMTS2, ADAMTS20, ADAP1, ADAP2, ADAR, ADCY3, ADGB, ADGRA3, ADGRB1, ADGRE1, ADGRG3, ADGRL3, ADGRV1, ADSL, AFAP1L1, AFDN, AFG3L2, AFMID, AFP, AGAP1, AGBL4, AGMO, AGO2, AGRN, AGTPBP1, AGXT, AHCY, AIRE, AK7, AK8, AKAP8, AKAP9, ALCAM, ALDH16A1, ALDH1A1, ALDH1A2, ALDH1A3, ALDH4A1, ALDH9A1, ALG13, ALG5, ALG8, ALK, ALOXE3, AMBP, AMFR, AMN, AMPD3, AMPH, ANAPC7, ANGEL1, ANK2, ANKHD1, ANKHD1-EIF4EBP3, ANKRD13D, ANKRD28, ANKRD31, ANKRD6, ANKS1B, ANKS6, ANO1, ANO2, ANO3, ANO6, ANO7, ANO8, ANTXR1, ANTXR2, AOX1, AP1AR, AP2A1, AP2A2, AP3D1, AP5Z1, APLF, APLP2, APOB, AQR, ARFGAP3, ARHGAP12, ARHGAP17, ARHGAP20, ARHGAP33, ARHGAP36, ARHGAP44, ARHGAP45, ARHGAP8, ARHGEF17, ARHGEF2, ARHGEF25, ARHGEF3, ARHGEF33, ARHGEF4, ARHGEF6, ARHGEF9, ARMC8, ARNT2, ARSD, ASAH1, ASCC1, ASCC2, ASH2L, ASIC2, ASPM, ASTN2, ASXL1, ASXL2, ASXL3, ATAD2, ATAD5, ATAT1, ATE1, ATG16L1, ATG16L2, ATG3, ATG4A, ATL3, ATP10A, ATP13A2, ATP13A4, ATP1A1, ATP2A2, ATP2B1, ATP2B3, ATP2C1, ATP5F1A, ATP5F1C, ATP6V0A4, ATP6V1B2, ATP7B, ATP8A2, ATP8B2, ATPAF1, ATXN2, AUTS2, AXL, B3GALNT2, B4GALNT3, BAIAP2, BAIAP2L2, BAIAP3, BAP1, BBS1, BBS7, BCAM, BCKDHB, BCO2, BCORL1, BEND2, BICD1, BIN1, BIVM-ERCC5, BLNK, BLTP1, BLTP3B, BMP2K, BNIPL, BOD1L1, BOLL, BORA, BPIFC, BRAF, BRAP, BRCA1, BRD2, BRSK1, BRSK2, BRWD1, BRWD3, BSDC1, BTAF1, BTBD7, BUB1, BUB1B, C12orf56, C1QTNF5, C5, C7, C8orf34, CAB39L, CACNA1B, CACNA1D, CACNA1I, CACNA1S, CACNA2D1, CACNA2D2, CACNA2D3, CACNB1, CACNB3, CADPS, CADPS2, CAGE1, CAMK1D, CAMK2D, CAMKK2, CAMSAP1, CAMSAP2, CAMTA2, CAND1, CAPN2, CAPN7, CAPS2, CAPZA2, CAPZB, CARM1, CARMIL1, CARMIL2, CARS2, CASC3, CASKIN1, CASQ1, CASQ2, CAT, CATSPERD, CATSPERT, CBFA2T3, CCAR2, CCDC112, CCDC125, CCDC138, CCDC148, CCDC149, CCDC150, CCDC174, CCDC175, CCDC180, CCDC191, CCDC22, CCDC39, CCDC61, CCDC62, CCDC66, CCDC91, CCDC9B, CCM2, CCNC, CCNF, CCNL2, CCT3, CD22, CD46, CDC14A, CDC20B, CDC23, CDC25A, CDCA7, CDCA8, CDH1, CDH15, CDH2, CDH23, CDH26, CDH3, CDHR1, CDHR4, CDK10, CDK15, CDK5RAP2, CDK7, CDT1, CEACAM20, CENPC, CEP76, CEP95, CES2, CES3, CES4A, CFAP43, CFAP47, CFAP58, CFAP69, CFH, CFHR5, CFI, CHAF1A, CHAT, CHD1, CHD3, CHD8, CHERP, CHI3L2, CHIT1, CHKA, CHKB, CHN2, CHRND, CHRNE, CHURC1-FNTB, CIAO3, CIC, CIRSR, CLASP2, CLCA2, CLCN1, CLEC16A, CLIP3, CLPB, CLPTM1L, CLSTN1, CLSTN2, CMSS1, CMYA5, CNGB3, CNKSR2, CNTLN, CNTNAP1, CNTNAP4, CNTRL, CNTROB, COBLL1, COG2, COG3, COG4, COG5, COG6, COL23A1, COL2A1, COL3A1, COL4A1, COLGALT1, COLGALT2, COLQ, COMMD3-BMI1, COPA, COPG2, CORIN, CORO6, CORO7-PAM16, CPA4, CPA6, CPNE5, CPS1, CPSF3, CRB2, CREB3L1, CREB3L3, CREBBP, CRELD2, CRHR1, CRHR2, CRMP1, CRNKL1, CRTAC1, CRTAM, CSMD3, CTBP1, CTDP1, CTH, CTNND2, CTSF, CUBN, CUX2, CWC25, CWF19L1, CWF19L2, CWH43, CYB5R4, CYP2C8, CYP39A1, CYP3A5, CYP4V2, CYTH1, CYTH4, DACH2, DAGLB, DAP3, DARS1, DAZAP1, DBN1, DBNL, DCAF11, DCAF13, DCAF15, DCAF6, DCBLD2, DCLK2, DCT, DCTN2, DDB1, DDB2, DDX1, DDX10, DDX17, DDX31, DDX39B, DDX4, DDX49, DDX5, DDX50, DDX55, DDX56, DEK, DENND1B, DENND1C, DENND2D, DENND3, DEPDC1B, DGAT1, DGCR2, DGKH, DGKQ, DHRS12, DHX29, DHX33, DHX36, DHX37, DIAPH2, DIAPH3, DIP2A, DIP2C, DISC1, DKC1, DLG1, DLG4, DLG5, DLL1, DMGDH, DMPK, DMXL1, DMXL2, DNAAF1, DNAAF3, DNAAF5, DNAH10, DNAH11, DNAH14, DNAH2, DNAH3, DNAH5, DNAH9, DNAI4, DNAI7, DNAJC1, DNER, DNM1L, DNMT1, DNMT3B, DNPEP, DNTTIP1, DOCK1, DOCK11, DOCK3, DOCK4, DOCK7, DOCK9, DONSON, DPF1, DPP4, DPP6, DPP9, DPYD, DPYSL4, DRC4, DRG2, DSC2, DSCAM, DSCAML1, DSG1, DSG2, DSG3, DSG4, DST, DTL, DVL3, DYNC1LI1, DYNC2H1, DYNC2I1, DYRK1A, DYSF, E2F4, ECM2, EDEM3, EDIL3, EFCAB5, EGF, EGFLAM, EGFR, EHBP1, EHBP1L1, EHMT1, EHMT2, EIF2AK4, EIF2S3, EIF3E, EIF3M, EIF4A2, EIF4G3, EIF5B, ELAC2, ELP3, EMC2, EMID1, EML1, EML2, EML3, EML5, EML6, ENDOU, ENG, ENPEP, ENPP3, ENTPD6, EPC1, EPC2, EPHA1, EPHA10, EPHA2, EPHB1, EPHB2, EPHB3, EPHB4, EPN1, EPN3, EPS15L1, EPSTI1, ERBB2, ERCC2, ERCC4, ERCC5, ERCC6L2, ERCC8, ERG, ERICH6, ERLIN1, ERMARD, ERN1, ESPN, ESRP2, ESS2, ESYT3, ETFA, ETFDH, ETNPPL, ETS2, EVC2, EXOC3L4, EXOC4, EXOSC8, EXT2, EXTL1, EZR, F13A1, F5, F8, FAAH2, FAF1, FAM13A, FAM178B, FAM184B, FAM3A, FAM50A, FANCA, FANCM, FARSB, FAT2, FAT3, FBH1, FBLN1, FBLN5, FBRS, FBRSL1, FBXL13, FBXL19, FBXL2, FBXO15, FBXO3, FBXO9, FBXW7, FCRL1, FCRL3, FCRL5, FES, FGD1, FGFR2, FGFR3, FHAD1, FHIP2A, FHIP2B, FHOD3, FKBP10, FLII, FLNB, FLOT2, FLT1, FLT3, FMC1-LUC7L2, FMNL1, FN1, FNBP1L, FNBP4, FNDC1, FNDC3A, FNTB, FOXP1, FOXP2, FPGS, FRAS1, FRMD1, FRMD3, FRMD4B, FRMPD4, FRY, FSD1L, FSIP2, FTCD, FXR2, FYB2, FYN, G6PD, GAB4, GABRG2, GABRG3, GABRR1, GAD2, GAK, GALNS, GALNT1, GALNT12, GALNT14, GALNT15, GALNT17, GALNT9, GANAB, GANC, GBE1, GC, GCFC2, GCK, GCLC, GCN1, GDI2, GEMIN2, GFM2, GFPT2, GGA3, GIT1, GIT2, GLB1L3, GLDC, GLDN, GLE1, GLP1R, GLT8D1, GNE, GNPTAB, GOLGA4, GORASP2, GOT2, GPATCH1, GPHN, GPKOW, GPSM1, GPT, GRAMD1C, GRAMD2B, GRB14, GRHL1, GRIA4, GRID1, GRID2, GRID2IP, GRIK5, GRIN1, GRIP1, GRIPAP1, GRK4, GRK6, GRM4, GSK3A, GSN, GSR, GTF3C1, GTF3C3, GTPBP4, GUCY1B1, GUCY2C, GYS2, HACE1, HADHA, HAP1, HARS2, HBP1, HDAC1, HDAC11, HDAC9, HDC, HEATR3, HEATR6, HECTD3, HELZ2, HEPACAM2, HERC5, HERC6, HEXA, HHAT, HIBCH, HID1, HIF1A, HIPK1, HIRA, HLTF, HM13, HMGCLL1, HMMR, HNF1A, HNRNPL, HPS3, HROB, HSD17B12, HSDL2, HSPA12A, HSPA14, HSPA4, HSPH1, HUNK, HYCC1, HYDIN, IARS1, ICAM5, ICE1, IDH3A, IFIH1, IFRD2, IFT172, IFT54, IFT56, IFT74, IGDCC3, IGDCC4, IGF2R, IGHMBP2, IGSF21, IKBKB, IL17RA, IL17RB, IL18R1, IL27RA, IL31RA, ILKAP, IMPG1, ING3, INPP5A, INPP5D, INPP5E, INPP5F, INPPL1, INSC, INTS10, INTS14, INTS3, INTS6, INTS6L, INTS8, INTS9, INTU, IPO11, IPO13, IPO4, IPPK, IQCJ-SCHIP1, IQGAP2, IQGAP3, IQSEC1, IRAK2, ITFG1, ITFG2, ITGA1, ITGA2B, ITGA3, ITGA6, ITGA7, ITGA8, ITGAX, ITGB1, ITGB5, ITIH3, ITIH5, ITIH6, ITPRID1, IVD, IWS1, JAG1, JAG2, JAK3, JAM2, JARID2, KALRN, KAT2B, KCNH1, KCNH2, KCNH3, KCNH5, KCNH8, KCNIP2, KCNQ1, KCNQ4, KCNT1, KCNU1, KCP, KCTD19, KDM1A, KDM2B, KDM4C, KDM5B, KDM5C, KDR, KHSRP, KIAA0586, KIAA1217, KIAA1755, KIF11, KIF13A, KIF15, KIF17, KIF21A, KIF21B, KIF23, KIF26A, KIF26B, KIF2A, KIFC1, KIRREL1, KLHDC10, KLHL1, KLHL17, KLHL18, KMO, KNDC1, KPNA3, KREMEN1, KY, L1CAM, L3MBTL2, LAD1, LAMA1, LAMA3, LAMC1, LAMC2, LAMC3, LAP3, LARP4, LARS1, LCK, LDB1, LDLR, LEF1, LEPR, LGR4, LIMK1, LIMK2, LIMS2, LIPH, LMBR1L, LMBRD1, LMF1, LMNTD2, LMTK1, LMTK3, LONP1, LONP2, LONRF1, LONRF3, LOXHD1, LRCH1, LRCH3, LRIG1, LRIG2, LRP1, LRP1B, LRP2, LRP4, LRP5, LRRC34, LRRC40, LRRC45, LRRFIP1, LRRK2, LSG1, LTA4H, LTBP4, LTBR, LTK, LTN1, LUC7L, LUC7L2, LVRN, LY75, LZTR1, MACO1, MAGI1, MAGI3, MALT1, MAN2A1, MAN2B1, MAN2B2, MANBA, MAP2K2, MAP2K3, MAP2K5, MAP2K6, MAP2K7, MAP3K15, MAP3K19, MAP3K4, MAP3K5, MAP3K6, MAP3K9, MAP4K1, MAP4K2, MAP4K3, MAPK8IP3, MAPKAPK2, MARK1, MARK2, MARK3, MAST3, MASTL, MBOAT1, MBOAT2, MBTPS2, MCAM, MCCC1, MCCC2, MCF2, MCF2L2, MCM3AP, MCM4, MCOLN1, MCOLN2, MCPH1, MCRS1, MCTP1, MCTP2, MDH1B, MDN1, ME1, MECOM, MED12, MED14, MED17, MED23, MEGF8, MEI1, MEIS1, MELTF, MERTK, METAP1D, METTL17, METTL25, MFRP, MFSD1, MFSD11, MFSD12, MFSD2B, MGAT4B, MICALL1, MICU2, MIGA2, MIPEP, MITF, MLIP, MLLT10, MLLT3, MMP13, MMP15, MMP17, MMP2, MMP20, MMP25, MMP8, MNMIP1, MORC1, MORC4, MOSPD2, MOV10L1, MPHOSPH10, MPHOSPH8, MPL, MRC2, MROH6, MRPL3, MRPS27, MRS2, MSANTD3-TMEFF1, MSH2, MTA1, MTA2, MTA3, MTBP, MTCH2, MTMR10, MTMR11, MTMR12, MTMR2, MTMR6, MTMR8, MTO1, MTREX, MTSS1, MTSS2, MTUS1, MTX2, MUC17, MUC5B, MUC6, MXRA8, MYB, MYBL1, MYBL2, MYBPC2, MYCBP2, MYH15, MYO16, MYO1C, MYO1F, MYO1H, MYO3B, MYO5C, MYOCD, MYOF, MYZAP, NAA16, NAALADL2, NAGK, NAPA, NAXD, NBAS, NCAM2, NCAPG, NCF4, NCKAP1L, NCKIPSD, NDEL1, NDUFAF5, NDUFAF7, NDUFS1, NECAB1, NECAB2, NECAB3, NEDD1, NEIL3, NEK6, NEK8, NELFB, NELFCD, NELL1, NEMF, NF2, NFATC4, NFRKB, NFX1, NGEF, NIBAN2, NIPSNAP1, NISCH, NKD2, NLE1, NOC3L, NOC4L, NOD2, NOL11, NOL4L, NOLC1, NOP14, NOP58, NOS1AP, NOTCH1, NOTCH3, NOX1, NOX5, NPAS3, NPAT, NPC1, NPC1L1, NPHP1, NPHP3, NPRL3, NRBP2, NRCAM, NRG1, NRG2, NRG3, NRP1, NRP2, NSUN2, NSUN6, NT5DC1, NT5DC2, NTAN1, NUB1, NUBP1, NUDCD1, NUMBL, NUP133, NUP153, NUP155, NUP205, NUP210, NUP54, NUP58, NUSAP1, NVL, NXF1, ORC3, ORC5, OS9, OSBP2, OSBPL10, OSBPL11, OSBPL9, OSGEP, OTOF, OTOGL, OXCT1, P2RX4, P2RX6, P2RX7, P3H3, P4HA3, PAAF1, PABIR2, PABPC4, PADI1, PADI2, PADI6, PAK3, PALB2, PAM, PAMR1, PAPSS1, PARD3, PARD3B, PARL, PARP12, PARP14, PARVB, PASK, PATL1, PAX3, PAX5, PCBP3, PCCA, PCF11, PCID2, PCNT, PCSK1, PCSK2, PCSK5, PCSK6, PCSK9, PDE1A, PDE1C, PDE4A, PDE4B, PDE4C, PDE6B, PDE6C, PDE8A, PDHB, PDHX, PDIA3, PDIA4, PDIA5, PDIA6, PDK2, PDLIM2, PDZRN3, PES1, PEX3, PEX5, PFKL, PFKP, PGAP6, PGM1, PGM2, PHACTR3, PHC2, PHEX, PHF10, PHF11, PHF21B, PHIP, PHKA2, PHLDB2, PHLPP2, PI4K2B, PIEZO1, PIGB, PIK3C3, PIK3R6, PITPNM3, PKD1L3, PKD2, PKD2L2, PKHD1L1, PKLR, PKM, PKN1, PKP3, PLA2G4E, PLA2R1, PLB1, PLBD2, PLCB2, PLCB3, PLCD1, PLCE1, PLCH1, PLEKHA7, PLEKHA8, PLEKHD1, PLEKHG4, PLEKHG5, PLEKHG6, PLEKHM2, PLEKHN1, PLRG1, PLXDC1, PLXDC2, PNCK, PNKD, PNLIPRP2, PNPLA6, PNPT1, POFUT2, POGLUT1, POLA1, POLA2, POLD3, POLDIP2, POLE, POLE2, POLK, POLR1A, POLR3A, POLRMT, POSTN, POU2F3, PPA1, PPA2, PPFIA2, PPID, PPIL2, PPIL4, PPL, PPM1G, PPP1R12C, PPP1R13B, PPP1R21, PPP1R36, PPP2R1A, PPP2R1B, PPP2R2A, PPP2R2B, PPP2R5A, PPP3CB, PPP3CC, PPP4R1, PPP4R3B, PPP4R4, PPP5C, PRDM10, PRDM15, PREP, PREX1, PREX2, PRIM1, PRKAG2, PRKAR1A, PRKAR1B, PRKAR2A, PRKCB, PRKCH, PRKCZ, PRKD2, PRKN, PRMT3, PRMT5, PRMT8, PROSER1, PRPF18, PRPF19, PRPF38A, PRPSAP1, PRR12, PRR5-ARHGAP8, PRSS16, PSAP, PSIP1, PSMA1, PSMC2, PSMD12, PSMD13, PSMD2, PSMD3, PTBP2, PTBP3, PTCH2, PTDSS2, PTGS1, PTGS2, PTH2R, PTPN12, PTPN2, PTPN22, PTPN7, PTPN9, PTPRG, PTPRK, PTPRM, PTPRN, PTPRN2, PTPRQ, PTPRR, PTPRU, PUM1, PYGB, PYGL, PYGM, PYROXD1, QSOX2, RAB11FIP3, RAB3GAP1, RAB3IL1, RABL6, RAD21, RAD23B, RAD50, RAD51AP1, RAD51D, RAD54L, RAD9A, RAD9B, RADX, RAI14, RALGDS, RANBP3, RANBP3L, RANBP9, RAP1GDS1, RAPGEF4, RAPGEFL1, RARS2, RASA1, RASA2, RASA3, RASAL1, RAVER1, RB1CC1, RBBP6, RBBP8, RBL1, RBL2, RBM26, RBM34, RCOR3, RECK, REDIC1, RELCH, REPS1, RET, RETSAT, REV3L, REXO1, RFC1, RFC5, RFX4, RFX6, RGL4, RGS11, RGS22, RHAG, RHOBTB2, RHOBTB3, RHPN1, RIC1, RIF1, RIGI, RIMS1, RIMS2, RIN3, RIPK1, RIPK2, RMC1, RNASEH2B, RNF10, RNF112, RNGTT, ROBO4, ROGDI, RORB, RORC, RPAP2, RPF2, RPGRIP1, RPL3, RPP30, RPS6KA1, RPS6KA4, RPS6KA5, RPS6KC1, RRM2, RRP12, RRP1B, RRP9, RSF1, RTCA, RTCB, RTKN2, RTN2, RTTN, RUBCN, RUFY3, RUNDC3A, RUSF1, RXFP2, RXRB, RYK, RYR1, RYR2, RYR3, SAAL1, SACM1L, SAMHD1, SARM1, SARNP, SAXO6, SBF1, SBF2, SBNO2, SCAF4, SCAPER, SCG3, SCLT1, SCMH1, SCN10A, SCN11A, SCN1A, SCNN1A, SCP2, SCPEP1, SCTR, SCUBE1, SCUBE2, SCUBE3, SDK1, SDK2, SEC14L2, SEC14L3, SEC61A2, SECISBP2L, SEL1L2, SEL1L3, SEMA3E, SEMA4F, SEMA7A, SENP2, SENP6, SERINC1, SESN1, SESN2, SETD2, SEZ6L, SEZ6L2, SF1, SGIP1, SGK2, SGSM2, SH2D4A, SH3BP1, SH3D19, SH3PXD2A, SH3PXD2B, SHANK3, SHC1, SHMT2, SHQ1, SIDT1, SIGLEC1, SIK2, SIM2, SIN3B, SIPA1L1, SIRT2, SIRT7, SKIC2, SLC12A3, SLC12A4, SLC12A7, SLC12A8, SLC13A5, SLC15A1, SLC17A5, SLC17A7, SLC17A8, SLC17A9, SLC18B1, SLC1A1, SLC22A12, SLC22A3, SLC22A5, SLC22A9, SLC24A3, SLC25A12, SLC25A13, SLC25A14, SLC25A21, SLC25A24, SLC25A25, SLC25A26, SLC27A1, SLC27A4, SLC28A3, SLC29A1, SLC29A2, SLC2A1, SLC2A2, SLC2A4, SLC2A9, SLC30A5, SLC30A6, SLC30A9, SLC35B3, SLC35B4, SLC35D2, SLC35D4, SLC36A2, SLC38A10, SLC3A2, SLC44A1, SLC44A2, SLC44A4, SLC49A3, SLC4A1AP, SLC4A5, SLC5A1, SLC5A4, SLC5A5, SLC5A8, SLC5A9, SLC6A14, SLC6A2, SLC6A7, SLC6A9, SLC7A10, SLC9A1, SLC9A2, SLC9A6, SLCO2B1, SLCO3A1, SLF1, SLIT2, SLMAP, SLTM, SMAP1, SMAP2, SMARCA1, SMARCD3, SMC1B, SMC3, SMC4, SMG7, SMOC2, SMPD2, SMURF2, SMYD1, SMYD5, SNX13, SNX2, SNX4, SNX6, SNX8, SORBS3, SOS1, SOX5, SP100, SPAG16, SPAG5, SPAG6, SPATA7, SPATS2L, SPEF2, SPG11, SPG7, SPIDR, SPINK5, SPIRE1, SPIRE2, SPNS2, SPO11, SPON1, SPPL2A, SPTA1, SQLE, SREBF2, SRPK1, SRPK2, SRPK3, SSBP4, SSH1, ST14, ST3GAL6, ST7, ST7L, STAB2, STAC2, STAM, STAP2, STARD8, STAU2, STIP1, STK25, STK3, STK39, STKLD1, STRA6, STRAP, STRIP2, STT3B, STX18, STX1A, STXBP3, SUCLA2, SUCLG2, SUCO, SUGP1, SUPT16H, SVEP1, SYN1, SYN3, SYNCRIP, SYNJ1, SYTL2, TAB1, TACC1, TAF2, TAF4, TAF4B, TANGO6, TAPT1, TARS3, TASOR, TATDN3, TBC1D19, TBC1D22A, TBC1D22B, TBC1D23, TBC1D32, TBC1D4, TBC1D8, TBCK, TCERG1L, TCF7, TCF7L2, TCOF1, TCP1, TCTN2, TDO2, TECRL, TEDC2, TEK, TENM1, TERF2, TESK1, TESPA1, TF, TFE3, TFR2, TGDS, TGFB1I1, TGM2, TGM3, TGM6, TH, THBS4, THSD4, THSD7B, TICRR, TIMM50, TJP1, TJP2, TJP3, TKTL1, TLE1, TLE4, TM9SF4, TMC5, TMEFF1, TMEM131, TMEM161A, TMEM161B, TMEM201, TMEM214, TMEM255A, TMEM260, TMEM43, TMEM44, TMEM62, TMEM67, TMEM8B, TMPRSS11B, TMPRSS11E, TMPRSS11F, TMPRSS15, TMPRSS2, TMPRSS3, TMPRSS6, TNFRSF10B, TNFRSF11A, TNFRSF1A, TNFRSF1B, TNFSF12-TNFSF13, TNIK, TNK2, TNNT2, TNRC6A, TOM1, TOM1L1, TOMM70, TOP2A, TOP2B, TOP6BL, TOPAZ1, TOR1AIP1, TP53BP2, TP63, TP73, TPH1, TPR, TRANK1, TRAPPC10, TRAPPC13, TRAPPC8, TRIM24, TRIM28, TRIM36, TRIM37, TRIM67, TRIP10, TRIP11, TRIP13, TRIP4, TRMT11, TRMT1L, TRMT6, TRNAU1AP, TRPC1, TRPC4AP, TRPC6, TRPM2, TRPM5, TRPV4, TSPEAR, TSPOAP1, TTC13, TTC19, TTC21B, TTC38, TTC39A, TTC39B, TTC5, TTC7A, TTC7B, TTC8, TTF2, TTLL6, TTYH2, TUBE1, TUBGCP2, TUBGCP4, TUBGCP5, TUFT1, TXK, TXNRD3, TYRO3, U2AF2, UBE2O, UBE3C, UBE4B, UBP1, UBR1, UBR2, UBR4, UBR5, UBXN4, UFL1, UGGT2, UHRF2, UNC13B, UNC13C, UNC5A, UPF3B, UQCC1, UQCRC2, URB1, URI1, UROC1, USF2, USO1, USP2, USP25, USP30, USP31, USP38, USP39, USP4, USP48, USP5, UTP15, UTP18, UTP4, UVRAG, UXS1, VAC14, VAV1, VAV3, VCL, VCP, VIPR1, VPS13A, VPS13C, VPS33B, VPS45, VPS53, VWA8, VWCE, VWDE, WAPL, WBP4, WDPCP, WDR1, WDR11, WDR45B, WDR49, WDR59, WDR77, WDR97, WEE2, WHRN, WIF1, WIPI1, WNK1, WNK2, WNK4, WT1, WWC2, XDH, XPNPEP1, XPNPEP2, XPO6, XPO7, XRCC5, XRN2, XYLB, XYLT2, YARS1, ZBTB41, ZC3H6, ZC3HC1, ZCCHC4, ZDHHC8, ZFAT, ZFC3H1, ZFP91, ZFPM1, ZFR, ZFYVE27, ZFYVE28, ZMPSTE24, ZNF277, ZNF618, ZNF827, ZPLD1, ZRANB2, ZRSR2, ZSWIM4, ZWILCH, ZYG11A, ZYX
Column: 12859_2014_6666_MOESM3_ESM.xlsx-allTable-Unnamed_1
Caption: samples for CNV using 6 sequencing data-based CNV callers: ExomeCNV [11], CNVnator [12], CoNIFER [1**3**]  Additional file 3: Comparison between ExonDel and six other CNV tools. (XLSX 2 MB)

Paper: PMC4288651
